Paper: PMC6036754 (part 2 of 6)
Gene lists read by software from the paper's tables and supplementary files (Rummagene). Names were converted to human gene symbols, whatever the organism studied; row order is not kept.

Column: ijbsv14p0833s1.xlsx-invasive-invmodule1
Caption: Table S1  Click here for additional data file
Genes (1957): AASS, ABCA3, ABCB1, ABCB10, ABCC1, ABCC3, ABCC9, ABCF2, ABHD17C, ABHD3, ABHD4, ABHD6, ABHD8, ABRACL, ACADVL, ACP5, ACSL3, ACSL5, ACTB, ACTG1, ACTL6B, ACTMAP, ACTR3, ACTR6, ACVR1C, ACVRL1, ADAM10, ADAM19, ADAMTS3, ADAMTSL2, ADCY5, ADD1, ADGRA2, ADGRB3, ADGRD1, ADPGK, ADRA1B, ADRA2B, AEBP1, AEBP2, AEN, AFAP1L2, AFF1, AFTPH, AGAP3, AGFG2, AGPAT4, AGR2, AGR3, AJAP1, AK3, AK5, AKAP7, AKIP1, AKR1A1, AKR1C1, AKR1C2, AKR1C3, AKT3, AKTIP, ALDH1A1, ALDH1A2, ALDH1A3, ALDOC, ALG10, ALG2, ALKBH4, ALPK3, AMFR, AMIGO1, AMPD3, AMPH, ANKIB1, ANKRD22, ANKRD35, ANKRD36B, ANKRD46, ANKRD7, ANKS1A, ANO1, ANO2, ANO6, ANP32B, ANXA10, ANXA4, ANXA6, AP1G1, AP1G2, AP1M2, APBA2, APBB1, APBB3, APLN, APLP2, APMAP, APOD, AQP1, ARAP1, ARAP3, ARB2A, ARF3, ARF5, ARFRP1, ARHGAP12, ARHGAP21, ARHGAP27, ARHGAP42, ARHGEF16, ARHGEF17, ARHGEF28, ARHGEF37, ARHGEF40, ARHGEF5, ARL14, ARL2, ARL4A, ARL6IP4, ARL6IP6, ARMCX1, ARMCX2, ARMCX4, ARMCX5, ARRDC4, AS3MT, ASAP2, ASIC1, ASPA, ASPHD1, ASPHD2, ASTN1, ATG13, ATP1A3, ATP1B1, ATP2A3, ATP6V0E1, ATP6V0E2, ATP6V1F, ATP8A2, ATP8B1, ATPAF1, AUH, AUNIP, AVP, B3GNT3, B3GNT9, B4GALT6, BACE2, BAIAP2L1, BANF1, BARX1, BAZ1A, BAZ2A, BBOF1, BBS1, BBS10, BCAM, BCAN, BCAS1, BCAS4, BCHE, BCL11B, BCL2, BCL7B, BCL7C, BCR, BEX2, BEX3, BEX4, BHMT2, BIK, BLCAP, BLNK, BLOC1S1, BLVRA, BLVRB, BMF, BMP2, BOD1, BPGM, BRD3, BRD3OS, BSPRY, C10orf71, C11orf71, C12orf57, C14orf39, C17orf58, C17orf67, C19orf33, C1QL1, C1QTNF2, C1QTNF7, C1orf115, C1orf116, C1orf122, C1orf21, C1orf210, C1orf216, C2orf76, C3orf18, C3orf52, C7orf25, C8orf48, C9orf152, CA11, CABYR, CACNA1G, CACNA1H, CACNA1S, CACNA2D3, CACNB2, CADM1, CALCOCO1, CALU, CALY, CAMK2A, CAMLG, CAPG, CAPN1, CAPN6, CAPN8, CAPZA1, CARD6, CASD1, CASP4, CASP7, CASTOR1, CAT, CAV2, CBX1, CBX5, CBX7, CBY2, CCDC106, CCDC148, CCDC15, CCDC181, CCDC184, CCDC25, CCDC50, CCDC69, CCDC89, CCDC92, CCKBR, CCL7, CCM2, CCNJL, CD109, CD24, CD2AP, CD34, CD40, CD55, CD63, CD81, CDC14B, CDC42EP2, CDC42EP5, CDC50B, CDCA7, CDH10, CDH2, CDH6, CDIP1, CDK14, CDK20, CDK2AP1, CDO1, CDS2, CEACAM5, CEBPG, CEND1, CENPB, CENPV, CEP135, CEP350, CERCAM, CERS6, CETN2, CFAP300, CFH, CFI, CGN, CHCHD2, CHCHD6, CHD3, CHEK2, CHID1, CHLSN, CHMP2B, CHMP4C, CHMP7, CHN1, CHN2, CHRNA9, CHST1, CHST14, CIAO2A, CIB2, CIB4, CIP2A, CIRBP, CKMT1A, CKMT1B, CLASP1, CLDN18, CLDN20, CLDND2, CLEC11A, CLEC18A, CLIC1, CLIC2, CLMN, CLMP, CLN8, CLU, CMIP, CNIH3, CNKSR1, CNOT4, CNTFR, CNTN1, CNTN4, COL1A1, COL22A1, COL3A1, COL4A5, COL4A6, COL6A1, COL6A3, COPG2, COPRS, COPS6, COPS7A, COQ10A, CORO2A, COX14, COX7A1, COXFA4L3, CPA3, CPA6, CPB1, CPD, CPEB1, CPLX2, CPM, CPQ, CPT1A, CPT1C, CRACR2B, CRADD, CRB3, CRIP1, CRLF3, CRMP1, CRYZ, CSAD, CSPG4, CSRP2, CST1, CST2, CST3, CST4, CSTA, CSTL1, CT55, CTDSP2, CTDSPL, CTHRC1, CTSE, CTSF, CTSH, CTSL, CTTNBP2, CTXN3, CUEDC2, CUL1, CUL5, CWC27, CXCL14, CXCL3, CXXC4, CYB561, CYB561D2, CYB5A, CYP2J2, CYP2S1, CYP3A5, CYP3A7, CYP46A1, CYP4F22, CYP4V2, CYREN, CYSTM1, CYTL1, CYYR1, CZIB, DAAM2, DACH2, DACT1, DACT3, DAPK1, DAPK2, DBN1, DCAF11, DCAF12, DCAF12L1, DCAF12L2, DCAF8, DCHS1, DCLK2, DCP1B, DCTN3, DCTPP1, DDHD2, DDIT3, DDR1, DDX21, DDX23, DDX24, DDX47, DDX51, DEFB124, DEGS2, DENND2A, DENND2B, DENND2D, DENND5B, DEPTOR, DET1, DEXI, DHRS4, DHRS4L2, DHRSX, DHX15, DHX32, DIMT1, DKK2, DLD, DLK1, DLX1, DMAC1, DMGDH, DMRTC1, DMRTC1B, DMTF1, DMTN, DNAAF9, DNAH11, DNAJC18, DNAJC30, DOCK3, DOK4, DOK6, DPF2, DPP10, DPP3, DR1, DRAP1, DRP2, DSP, DTX3, DUSP26, DUSP4, DUSP7, DVL2, DXO, DYNLL1, DYRK4, DZIP1, E2F8, EBF4, ECT2, EDC3, EDNRB, EEF1AKMT1, EEF1B2, EEF1G, EEF2K, EEIG2, EFCAB12, EFCC1, EFEMP1, EFHD2, EFNA1, EFNA4, EFNB2, EFR3A, EGFLAM, EIF2A, EIF2B1, EIF2S2, EIF3F, EIF3L, EIF3M, EIF4H, ELAPOR1, ELF1, ELF3, ELF4, ELL3, ELMO3, ELOVL4, ELOVL7, ELP2, EMG1, EMP3, ENO2, ENOX1, EOLA1, EOLA2, EP400, EPAS1, EPB41L4B, EPCAM, EPCIP, EPDR1, EPHA2, EPHA8, EPHX1, EPS15, EPS8, EPS8L2, EPS8L3, ERC2, ERGIC2, ERLIN1, ERMP1, ESRP1, ESRP2, ESYT1, ETFBKMT, ETHE1, ETNK1, ETV1, EVA1B, EXOC1, EXOC3, EXOC7, EXTL3, EZH1, F10, F11R, F2RL2, FADS2, FAHD2A, FAIM2, FAM111A, FAM114A2, FAM131A, FAM133A, FAM13B, FAM163A, FAM168B, FAM171A2, FAM184A, FAM199X, FAM216A, FAM217B, FAM219B, FAM222A, FAM229B, FAM241A, FAM3B, FAM47A, FAM53C, FAM81B, FANCC, FAT1, FAU, FAXDC2, FBLIM1, FBLL1, FBLN2, FBP1, FBXL2, FBXO17, FCRLB, FDX1, FDX2, FECH, FGD1, FGF1, FGF13, FGF19, FGF2, FGF3, FGF7, FGFR1, FGL2, FHL2, FIS1, FITM2, FJX1, FKBP10, FKBP1B, FKBP8, FLNB, FLRT3, FLYWCH1, FMNL3, FNDC5, FOXA1, FOXA3, FOXF1, FOXG1, FOXK1, FOXL2, FOXO4, FOXP2, FOXQ1, FRAT1, FRAT2, FRMD4B, FRMPD1, FSAF1, FSIP1, FTO, FUCA1, FUNDC2, FUT3, FUT4, FXYD3, FXYD6, FZD10, FZD2, G6PC3, GAB3, GABARAPL1, GABBR1, GABRA2, GABRB1, GABRR1, GALE, GALNT11, GALNT12, GALNT13, GALNT17, GALNT3, GALNT7, GAP43, GATA6, GATAD2A, GCNT1, GCNT3, GDAP1L1, GDI1, GDPD3, GEMIN8, GFOD1, GFPT1, GFRA1, GFUS, GGACT, GHDC, GHR, GIMAP6, GIMAP7, GIMAP8, GIPC2, GJB1, GLI1, GLIS2, GLP2R, GLRA1, GLRB, GLS, GLT8D2, GMDS, GMPS, GNA12, GNAS, GNB2, GNB3, GNG11, GNL3, GNPNAT1, GOLGA5, GOLT1B, GP1BB, GPBAR1, GPC3, GPC4, GPCPD1, GPKOW, GPN3, GPR137B, GPR160, GPR162, GPR20, GPR22, GPR35, GPR37, GPR50, GPRASP1, GPRASP2, GPRC5A, GPX2, GPX3, GRAMD2B, GRHL2, GRIA1, GRINA, GRIP1, GRM3, GSDME, GSKIP, GSPT2, GSTA1, GSTM5, GTPBP8, GUCY1B1, GUK1, GYPC, GZF1, H2AJ, H2BW2, HAAO, HABP4, HACD2, HAGH, HAMP, HAND2, HAPLN2, HARS1, HAX1, HBD, HDAC10, HDAC5, HDAC9, HDDC3, HDGF, HDGFL3, HDHD2, HEMK2, HES7, HGD, HGF, HIC1, HIF1AN, HIF3A, HIGD2A, HIRIP3, HLA-E, HMCES, HMGA1, HNRNPA0, HOATZ, HOOK2, HOXA2, HOXA3, HOXA4, HOXA5, HOXB8, HPCAL4, HPGD, HRK, HS3ST3A1, HSBP1L1, HSD17B10, HSD17B2, HSD17B8, HSF2, HSPA12A, HSPA4L, HSPA6, HSPA9, HSPB1, HTATIP2, HTRA1, HTRA3, HYAL2, HYCC2, ICE2, ID1, ID3, ID4, IDH3G, IER3, IFFO1, IFI27, IFNGR2, IFT52, IFTAP, IGDCC3, IGF2, IGF2BP2, IGFLR1, IGIP, IGLON5, IGSF21, IK, IL10RB, IL12A, IL15RA, IL1R2, IL1RN, IL33, IL7, IMPA2, INAFM1, INAVA, ING4, INKA1, INMT, INPP5F, INPPL1, INS-IGF2, INSIG2, INTU, IPMK, IQCJ-SCHIP1, IQGAP1, IRF6, ISCU, ISL2, ISLR, ISYNA1, ITGA10, ITGB8, ITM2C, ITPKB, IVNS1ABP, IYD, JADE2, JAGN1, JAKMIP3, JAZF1, JPT1, JTB, KANK2, KAT5, KATNAL2, KAZN, KCNA5, KCNA6, KCND2, KCNH2, KCNIP1, KCNIP4, KCNJ2, KCNJ8, KCNK1, KCNK3, KCNK5, KCNK6, KCNN2, KCNN4, KCNQ1, KCNT2, KCTD1, KCTD14, KCTD19, KCTD5, KCTD7, KDF1, KDM4C, KDM5C, KDSR, KHDC1, KHDRBS3, KIAA0040, KIAA1191, KIF21B, KIF25, KIT, KLF4, KLF5, KLHDC1, KLHDC2, KLHDC8B, KLHL23, KNDC1, KRABD3, KRABD4, KRR1, KRT18, KRT19, KRT35, KRT8, LAD1, LAGE3, LAMA5, LAMB3, LAMC2, LAMP2, LAMTOR4, LARS1, LASP1, LBH, LBX1, LCMT2, LCOR, LDHB, LDLRAD3, LDOC1, LEFTY2, LEO1, LGALS1, LGALS4, LGALS9, LGI1, LGMN, LGR4, LHX6, LIMCH1, LIMK2, LINGO2, LIPG, LIPH, LLGL2, LMBR1L, LMCD1, LMO2, LNP1, LNX1, LOC389831, LOC730098, LONRF1, LOXL2, LPAR1, LPCAT4, LRATD2, LRCH2, LRFN1, LRFN4, LRP12, LRP1B, LRP2BP, LRP5, LRRC23, LRRC3, LRRC32, LRRC49, LRRC4B, LRRC4C, LRRC73, LRRN4CL, LRRTM1, LSM11, LSM5, LSR, LTBP2, LUC7L, LUC7L2, LUM, LXN, LY6E, LY6H, LY75, MAGED2, MAGED4, MAGED4B, MAGEE1, MAGEH1, MAGEL2, MAGI2, MAL2, MALSU1, MANBAL, MAP1A, MAP1B, MAP3K12, MAP3K14, MAP6, MAPK1, MAPK10, MAPK13, MAPRE3, MAPT, MARCKSL1, MARVELD1, MARVELD2, MAT2A, MATN2, MB, MCC, MCF2, MCMBP, MCOLN2, MCRIP1, MCU, MDFIC, MDGA1, MDH1B, MDN1, MECP2, MED10, MED13L, MEIS1, MET, METAP1, METTL22, MFAP4, MFAP5, MGAT4B, MGAT5, MGST1, MGST2, MICOS10, MICU3, MID1, MIMS1, MINDY4, MINPP1, MISP, MLF2, MLLT1, MLLT11, MLPH, MMAB, MMGT1, MMP11, MMRN2, MOAP1, MOCS2, MOGS, MORF4L1, MORF4L2, MORN4, MOSPD3, MPDZ, MPIG6B, MPL, MPPED2, MPV17L2, MRAP2, MRC1, MREG, MRNIP, MROH7, MRPL51, MRPS26, MRPS33, MSN, MSRA, MSRB2, MST1R, MTARC1, MTARC2, MTCL2, MTERF2, MTFP1, MTFR1L, MTHFD2, MTRFR, MTX3, MUC1, MVK, MXD4, MXRA8, MYCL, MYEOV, MYL12A, MYL12B, MYO10, MYO1B, MYO1E, MYO5C, MYOM2, MYRF, N4BP3, NAA50, NAB2, NABP2, NALF1, NANOS1, NANS, NAP1L1, NAP1L2, NAP1L3, NAP1L5, NAPRT, NAV3, NCDN, NDC80, NDFIP2, NDN, NDRG1, NDUFA1, NDUFAF2, NDUFAF3, NDUFB2, NECTIN3, NEDD4, NEDD4L, NEIL2, NEK6, NEK9, NELFCD, NES, NEU2, NFASC, NFE2L3, NFKBID, NGRN, NHSL3, NIPSNAP2, NIPSNAP3B, NKAPL, NKIRAS1, NKX3-1, NKX3-2, NKX6-2, NLGN1, NLRC5, NME3, NME4, NME5, NNMT, NOA1, NOL10, NOL8, NOSTRIN, NPFFR2, NPPA, NPR2, NPY, NQO1, NR1H2, NR1H4, NRARP, NRBP1, NRCAM, NRG2, NRK, NRP2, NRSN2, NRTN, NSFL1C, NSMCE3, NT5C3A, NT5E, NT5M, NTF3, NUDCD3, NUDT10, NUDT11, NUDT19, NUDT4, NUDT4B, NUP50, NYNRIN, OBSCN, OCEL1, OCIAD2, OCRL, OIT3, OLFML1, OLFML3, OPLAH, OR3A2, ORAI3, ORC2, ORMDL1, OSBPL5, OSCP1, OSR1, OST4, OVGP1, OXNAD1, P2RX6, P3H3, PABIR1, PABPC1L2B, PABPC3, PABPC4L, PABPC5, PACRG, PAGE5, PAGR1, PALD1, PAM, PAQR4, PAQR8, PARP11, PARP12, PARP4, PATL1, PBX4, PC, PCBP3, PCDH17, PCDH18, PCDH9, PCDHA1, PCDHA10, PCDHA11, PCDHA12, PCDHA13, PCDHA3, PCDHA4, PCDHA5, PCDHA6, PCDHA7, PCDHA8, PCDHAC2, PCDHB11, PCDHB5, PCDHB6, PCDHGA1, PCDHGA10, PCDHGA11, PCDHGA12, PCDHGA2, PCDHGA3, PCDHGA5, PCDHGA6, PCDHGA7, PCDHGA8, PCDHGA9, PCDHGB1, PCDHGB2, PCDHGB3, PCDHGB4, PCDHGB5, PCDHGB6, PCDHGC3, PCDHGC4, PCDHGC5, PCK2, PCLAF, PDCD6IP, PDE2A, PDE4A, PDE4C, PDIA5, PDLIM4, PDZD2, PDZD8, PEAR1, PEBP1, PEBP4, PEG3, PELI2, PELI3, PENK, PEX19, PEX5, PFDN1, PFDN5, PFKM, PFKP, PFN2, PGCKA1, PHC1, PHF1, PHKA1, PHPT1, PI4KA, PIBF1, PIGF, PIH1D1, PIK3C2B, PIK3CG, PIP4P2, PITPNA, PJA1, PJA2, PKIA, PKIG, PKP2, PLA2G10, PLAGL1, PLAT, PLD3, PLEK2, PLEKHA7, PLEKHB2, PLEKHH3, PLK2, PLP2, PLPP2, PLPP7, PLS1, PLXNA3, PMM2, PMS2, PNMA1, PNMA8A, PNP, PNPO, POLA1, POLD3, POLR2J, PORCN, POT1, POU2AF3, POU6F1, PPA1, PPARG, PPFIA2, PPFIBP2, PPIF, PPL, PPM1E, PPP1R12C, PPP1R3F, PRADC1, PRAF2, PRAG1, PREPL, PRKAG1, PRKAR2B, PRKCD, PRKCQ, PRKX, PRLHR, PRM3, PRMT2, PROSER2, PRPF40B, PRPF8, PRR15, PRR15L, PRR16, PRRT1, PRRT2, PRSS16, PRSS8, PSCA, PSD, PSD4, PSMC2, PSME4, PSTK, PSTPIP1, PTCD1, PTGER2, PTGES3, PTGIR, PTGIS, PTGR3, PTH1R, PTK6, PTMA, PTP4A3, PTPRF, PTPRH, PTPRK, PTPRT, PURA, PURB, PUS7, PWWP2B, PWWP3B, PXMP2, PXYLP1, PYCR1, QRSL1, QTMAN, R3HCC1, RAB11A, RAB11FIP1, RAB13, RAB17, RAB21, RAB22A, RAB24, RAB25, RAB27A, RAB27B, RAB28, RAB31, RAB33A, RAB39B, RAB3A, RAB40B, RAB42, RAB5B, RAB6B, RABL3, RALA, RALGAPB, RAPGEFL1, RARS1, RASD2, RASGRP1, RASGRP3, RASSF6, RASSF7, RBBP7, RBCK1, RBFA, RBM11, RBM20, RBM47, RBMS2, RBP1, RBP2, RBPMS, RCAN1, RECK, REEP2, REG4, REM1, RGN, RGS16, RGS20, RGS7BP, RHBDL2, RHOBTB2, RHOU, RHPN2, RIC3, RIC8B, RILPL1, RILPL2, RIMKLB, RIPK3, RIPK4, RLIM, RMI1, RMI2, RNASE1, RNASEH2C, RND2, RNF10, RNF112, RNF128, RNF141, RNF180, RNF213, RNF24, RNMT, RO60, ROCK1, ROGDI, ROMO1, RPIA, RPL11, RPL12, RPL18A, RPL23, RPL26, RPL35A, RPL36AL, RPL3L, RPP38, RPP40, RPRM, RPS13, RPS17, RPS18, RPS27, RPS27A, RPS29, RPS3, RPS6KA2, RPS6KB1, RPS8, RPTN, RPUSD3, RPUSD4, RRAD, RRAGA, RRAGD, RREB1, RRM2, RSPH1, RTF2, RTL5, RTL8A, RTL8C, RTN1, RYK, S100A10, S100A11, S100A14, S100A16, S100A4, S100A6, S100P, S1PR1, S1PR3, SACK1G, SACK1H, SACS, SALL2, SAMD14, SAMTOR, SARNP, SATB1, SCARA3, SCHIP1, SCMH1, SCN2A, SCN3B, SCNN1A, SCRN1, SDC1, SDC4, SDCBP2, SDR39U1, SEC11A, SEC23IP, SELENBP1, SELENOI, SELENOM, SELENOP, SEMA3E, SEPHS2, SEPTIN11, SEPTIN5, SERINC2, SERINC4, SERPINE2, SERPINI1, SERPINI2, SERTAD4, SETBP1, SETD2, SFMBT2, SFRP1, SGCE, SH2D3A, SH3BGRL3, SH3BP4, SH3RF1, SH3RF3, SHB, SHC2, SHE, SHLD1, SHOC2, SHROOM3, SHTN1, SIAH2, SIAH3, SIGLEC15, SIRT7, SKAP2, SKP1, SLC10A3, SLC12A8, SLC13A4, SLC15A4, SLC17A9, SLC22A17, SLC25A12, SLC25A16, SLC26A4, SLC29A1, SLC2A11, SLC30A7, SLC35A4, SLC35B1, SLC35B3, SLC35B4, SLC35D1, SLC35D2, SLC35F3, SLC35G1, SLC37A1, SLC38A1, SLC39A11, SLC39A6, SLC40A1, SLC44A3, SLC45A3, SLC45A4, SLC46A1, SLC48A1, SLC67A2, SLC6A15, SLC7A7, SLC9A6, SLCO1C1, SLCO4A1, SLF1, SLITRK3, SLITRK6, SMAD6, SMAGP, SMARCB1, SMARCD3, SMC6, SMCO4, SMIM24, SMIM29, SMIM3, SMNDC1, SMURF2, SMYD4, SMYD5, SNAPC5, SNCAIP, SNN, SNPH, SNTN, SNURF, SNX21, SOBP, SORCS2, SOWAHC, SOX12, SOX9, SP6, SPACA6, SPACDR, SPART, SPIN2B, SPIN3, SPINK1, SPINT1, SPINT2, SPIRE1, SPPL2B, SPRY1, SPRYD3, SPTLC2, SRA1, SRI, SRP14, SRPX2, SRXN1, SS18, SS18L2, SSBP2, SSC5D, SSH3, ST14, ST3GAL2, ST3GAL5, ST6GALNAC1, ST7, STAM, STARD3NL, STEAP1, STIMATE, STK33, STK38, STMN3, STOX2, STX19, STX3, SUCLG2, SULT1C2, SULT1C4, SUOX, SV2A, SWAP70, SYBU, SYK, SYN2, SYNDIG1, SYNPO, SYT1, SYT11, SYTL1, SYTL2, TAF6, TAF7, TAFA1, TAFA2, TAFA5, TAGLN2, TAL2, TALDO1, TAS2R10, TAX1BP1, TAX1BP3, TBC1D19, TBC1D20, TBC1D23, TBCA, TBX22, TBXA2R, TCEA2, TCEAL1, TCEAL2, TCEAL3, TCEAL4, TCEAL7, TCEANC, TCF4, TCF7L1, TCFL5, TCIM, TCN1, TCTA, TDRP, TEAD2, TEK, TEKT3, TENT5A, TERF2IP, TEX13A, TEX2, TEX26, TEX261, TFAP2A, TFF1, TFG, TFRC, TGFBI, THAP2, THOC5, THSD7B, THYN1, TIMCC, TIMM9, TLCD1, TLCD3A, TLCD5, TLE2, TLE5, TM4SF1, TM9SF3, TM9SF4, TMBIM1, TMC4, TMC5, TMEM109, TMEM117, TMEM120B, TMEM123, TMEM125, TMEM132A, TMEM132C, TMEM132D, TMEM140, TMEM150A, TMEM150C, TMEM175, TMEM181, TMEM183A, TMEM185A, TMEM200B, TMEM200C, TMEM201, TMEM204, TMEM231, TMEM25, TMEM35A, TMEM41B, TMEM45B, TMEM47, TMEM62, TMEM63A, TMEM64, TMEM8B, TMEM92, TMEM97, TMEM9B, TMOD1, TMPRSS4, TMSB10, TMSB15B, TMX4, TNFSF18, TNFSF4, TNN, TNS1, TNS2, TOM1L1, TOPBP1, TP53I3, TP53INP2, TPBG, TPD52L2, TPGS2, TPSAB1, TPSB2, TRAF4, TRAPPC6A, TREX1, TRIB3, TRIM23, TRIM6, TRIM61, TRIP6, TRMT112, TRNP1, TRPC1, TRPC5, TRPM4, TRPS1, TSC22D1, TSC22D4, TSHZ2, TSLP, TSNAXIP1, TSPAN1, TSPAN13, TSPAN15, TSPAN31, TSPAN33, TSPAN8, TSPO, TSPYL2, TSPYL4, TSPYL5, TSR2, TSTD1, TTC1, TTC13, TTC17, TTC19, TTC39A, TTC7B, TUBA1A, TUSC3, TUT7, TXLNB, TXN, TXNDC12, TYW3, UBE2D4, UBE2E2, UBE2E3, UBE2V2, UBQLN1, UBQLN3, UBQLNL, UCK2, UGDH, UGT1A1, UGT1A10, UGT1A3, UGT1A4, UGT1A5, UGT1A6, UGT1A7, UGT1A8, UGT1A9, UHRF2, ULK2, UNC119B, UNC5CL, UNC5D, UNC80, UQCC1, UQCC6, UROS, USP11, USP14, USP3, USP35, USP51, USP54, USP9X, UTP18, VAMP8, VAPA, VAPB, VCAM1, VCF1, VCF2, VEGFA, VKORC1, VMA21, VOPP1, VPS37D, VPS8, VWA5A, VWDE, WASF1, WBP1, WBP11, WDR35, WDR36, WDR43, WDR7, WDR90, WDSUB1, WFDC1, WIZ, WLS, WWC3, WWP2, XKR6, XPC, XPR1, XXYLT1, YAF2, YPEL5, YTHDF2, ZBED8, ZBED8L, ZBTB20, ZBTB4, ZBTB46, ZBTB8A, ZBTB9, ZC2HC1B, ZC3H10, ZC3H4, ZC3HC1, ZC4H2, ZCRB1, ZDHHC1, ZDHHC12, ZDHHC13, ZDHHC17, ZDHHC20, ZDHHC23, ZDHHC4, ZDHHC6, ZDHHC7, ZEB2, ZFAND2A, ZFHX3, ZFP2, ZFPL1, ZFPM2, ZFTA, ZFTRAF1, ZHX3, ZIM2, ZMAT1, ZMAT2, ZMAT3, ZMAT5, ZNF10, ZNF177, ZNF219, ZNF25, ZNF268, ZNF275, ZNF316, ZNF337, ZNF343, ZNF346, ZNF397, ZNF404, ZNF415, ZNF449, ZNF503, ZNF516, ZNF518B, ZNF519, ZNF529, ZNF532, ZNF568, ZNF57, ZNF585A, ZNF592, ZNF596, ZNF600, ZNF667, ZNF674, ZNF677, ZNF700, ZNF740, ZNF76, ZNF765, ZNF804A, ZNF85, ZNF853, ZNRF1, ZNRF2, ZRANB1, ZRSR2, ZSCAN16, ZSCAN30, ZSWIM6

Column: ijbsv14p0833s1.xlsx-invasive-invmodule2
Caption: Table S1  Click here for additional data file
Genes (661): ABCD3, ABCE1, ABHD17B, ABRAXAS2, ACACA, ACBD5, ACOT12, ACSS1, ACTR2, ADAM9, ADCK1, ADGRG1, ADPRH, ADPRM, AGFG1, AGGF1, AGO3, AGPAT1, AIDA, AK2, AKAP10, AKAP13, ALOX5AP, AMD1, ANKRD12, ANKRD13C, ANTXR1, ANTXR2, AP1S1, AP2A2, AP3B1, AP5M1, APBB1IP, APH1A, API5, ARFGEF1, ARFIP1, ARHGAP5, ARHGDIA, ARIH1, ARL4C, ARL6IP1, ARMC1, ARPC5, ARPP19, ARRB1, ASAH1, ASH1L, ASPH, ASXL2, ATAD1, ATAD5, ATG12, ATG16L1, ATP2B1, ATP2B4, ATP6V0A1, ATP6V1A, B3GALNT2, BAG5, BAX, BBS2, BCL2L1, BCL2L2, BCLAF1, BHLHE40, BICD2, BLZF1, BMPR2, BPNT1, BPTF, BRCC3, BTBD18, BTG2, BUB3, BZW1, C1S, C1orf56, C5orf22, CANT1, CAPRIN1, CASK, CASP2, CC2D2A, CCDC126, CCDC152, CCDC6, CCP110, CCT2, CD276, CD300C, CD44, CD46, CDC5L, CDH1, CDK17, CELF1, CEP120, CEP170, CEP57, CEP78, CERT1, CFAP184, CFAP69, CFL1, CGGBP1, CHD1, CHKB, CHURC1, CIC, CLBA1, CLEC7A, CLIC4, CLINT1, CLK4, CLPTM1, CNOT1, CNOT12, CNOT7, CNOT8, CNOT9, COL8A1, COMMD9, CORO1C, COX19, CPNE3, CREB1, CREBL2, CRKL, CRTAP, CSNK1A1, CSNK2A1, CTDSP1, CTDSPL2, CTNNA1, CTNND1, CUBN, CUL4B, CUL7, CWF19L1, CXADR, CXCR4, CYB5B, CYB5R3, CYBB, CYBRD1, CYP1B1, DAPK3, DCAF1, DCAF16, DCTD, DCTN4, DCTN5, DDA1, DDAH1, DDX18, DDX59, DEDD, DEGS1, DELE1, DICER1, DLAT, DNAJB14, DNAJC13, DNAJC3, DPCD, ECHDC1, EEA1, EFNB3, EIF2S3, EIF4A2, EIF4G1, ELK3, ELL, ELP3, EMC4, ENG, ENGASE, EPN2, EPRS1, ERBB2, ERGIC1, ESYT2, ETS1, EXD2, EXOC5, EZR, F2RL1, F9, FAF2, FAM133B, FAM161B, FASTK, FBXO11, FBXO38, FCGR3A, FCGR3B, FEM1A, FEM1C, FGD3, FH, FKBP5, FKBP9, FLAD1, FLOT1, FMNL2, FPR3, FURIN, G3BP2, GABPA, GABRP, GALNT4, GANAB, GASK1B, GCAT, GCOM1, GDI2, GHITM, GLE1, GLUD1, GM2A, GNA13, GNG12, GNS, GOLGA8A, GOLGA8B, GOLM2, GOSR2, GPX7, GRB2, GRK2, GRWD1, GSR, GTF2F1, GTF2F2, GTF2I, GTF3C4, GUCD1, GYS1, H3-3B, H3C11, HACD3, HADHA, HAPSTR1, HAUS2, HAVCR2, HBP1, HDAC7, HEATR1, HECTD1, HELLS, HIKESHI, HIPK3, HLA-DQA2, HLA-DRA, HNRNPDL, HNRNPUL1, HPRT1, HSP90AB1, HSP90B1, HTR2B, IGF2R, ILRUN, INPP5A, IPO8, IRF2BP2, ISCA1, ITGB1, ITGB4, JAK1, KCTD20, KDM1B, KDM6A, KDM8, KIF17, KITLG, KLHL9, KLK12, KMT2E, KRTAP5-2, LACC1, LAIR1, LAMB2, LAMP1, LANCL1, LAPTM4B, LAPTM5, LARP4, LDB2, LHX4, LIMD1, LIN7C, LMAN1, LMLN, LRRC28, LRRC37A, LRRC37A2, LSM12, LSS, LYPLA1, LZTR1, M6PR, MADD, MAGOH, MAML2, MAN1A2, MAP1LC3B, MAP2K2, MAP3K1, MAP4, MAPK1IP1L, MAPRE1, MARCKS, MARF1, MARK4, MATR3, MAX, MBD1, MBNL1, MCL1, MCM3AP, MCM9, MDM4, MED15, MEF2C, METTL16, METTL26, MFAP3, MINAR1, MINDY2, MIS18BP1, MIX23, MNDA, MOSPD1, MPZL1, MRE11, MRPL30, MRPS18B, MSANTD4, MSS51, MTMR3, MTNAP1, MTRR, MTUS1, MYBBP1A, MYPOP, NAA16, NAB1, NAMPT, NAPG, NBPF1, NBPF10, NBPF11, NBPF12, NBPF8, NBPF9, NCBP1, NCK1, NCOA2, NDUFB10, NEDD1, NEK7, NEMP1, NFAT5, NFATC2IP, NIPAL2, NIPBL, NMD3, NOP53, NPIPB3, NSMAF, NTM, OAZ2, OCIAD1, OGT, OR2L13, OR7A10, OTUB1, OXR1, PACSIN2, PAFAH1B1, PAXBP1, PCBP4, PCCB, PCNP, PDCD1LG2, PDE8A, PDHB, PDLIM5, PDP1, PEDS1-UBE2V1, PGRMC1, PHACTR2, PHF20L1, PHGDH, PICALM, PIK3C2A, PIK3CA, PISD, PKN2, PKNOX1, PLEKHA2, PLEKHG6, PLOD2, PLXNB2, PLXNC1, PNO1, POC1B, PODNL1, POF1B, POLDIP2, POLR2A, POLR2E, POM121C, PPARA, PPARD, PPFIA1, PPM1M, PPP1R3A, PPP2R5D, PPP4R3A, PPP5C, PRKACA, PRKAR2A, PRPF6, PRPS1, PRR12, PRR14, PSENEN, PSMD10, PSME3, PSMG3, PTGER4, PTPN14, PUM2, PXK, PXN, R3HCC1L, RAB35, RAB3GAP1, RAB5A, RAB8B, RAD21, RANBP2, RAPGEF1, RARS2, RASIP1, RASSF5, RBAK, RBM14, RBM15, RCN2, RDX, RECQL, RETREG3, RFX7, RHBDD1, RHEB, RHOA, RHOB, RHOJ, RIOK3, RNF13, RNF14, RNF146, RNF19A, RPAP1, RPAP3, RPP14, RPRD1A, RRM1, RSL24D1, RSRC2, RSRP1, RTL10, RTN4, RXRB, SARM1, SART1, SAT2, SBDS, SCAF11, SCAMP1, SCAMP2, SCAP, SCARB2, SCOC, SCYL2, SEC23A, SEC63, SELENOT, SEMA3G, SENP1, SENP7, SEPTIN4, SF3B1, SFI1, SFSWAP, SFXN5, SGPP1, SGSH, SGSM2, SH3D19, SHC1, SIGLEC10, SIGLEC12, SKIC3, SLC16A1, SLC1A3, SLC30A5, SLC35E1, SLC44A4, SLC66A1, SLC6A6, SLCO2B1, SMAD3, SMCHD1, SMG1, SMPD1, SMU1, SNAPIN, SNRNP27, SNX13, SNX19, SNX2, SOCS2, SON, SORT1, SOS2, SP1, SPATA20, SPCS2, SPG21, SPIN1, SPTBN1, SRPK1, SRPRA, SRRT, SRSF11, SRSF2, SRSF3, SSR1, STEAP2, STIP1, STOML3, STX16, STX6, STX7, SUPT4H1, SUPT5H, SYNJ1, SYPL1, SZRD1, TAB2, TAB3, TAF1, TAF12, TANK, TAOK1, TAPBP, TAS2R16, TBC1D22B, TBC1D24, TCAF1, TCTN3, TECR, TFAM, TGFBR1, TGFBR2, THRAP3, TLR4, TMEM192, TMEM230, TMEM259, TMEM50B, TMEM71, TMEM94, TMX1, TNFAIP3, TNFRSF10B, TNFRSF12A, TNFSF10, TNFSF8, TOX4, TPH2, TPP1, TPR, TRA2B, TRAPPC12, TRAPPC3, TRIM38, TRIO, TSN, TTC14, TTC3, TUG1, TWSG1, TXNIP, TYW5, UBE2A, UBE2G2, UBE2H, UBE2N, UBE2V1, UBE4B, UBP1, UBXN1, UHMK1, USB1, USO1, USP10, USP40, UTP23, UTRN, VAMP4, VAMP7, VKORC1L1, VMA12, VMP1, VTA1, WAPL, WDFY3, WDR13, WDR89, WIPF1, XPO7, YIPF5, YME1L1, YTHDC2, YTHDF3, YWHAE, YWHAZ, ZBTB1, ZBTB18, ZBTB26, ZBTB38, ZBTB6, ZCCHC4, ZCCHC7, ZFR, ZFYVE1, ZFYVE21, ZIK1, ZMIZ2, ZNF124, ZNF146, ZNF253, ZNF273, ZNF317, ZNF320, ZNF358, ZNF43, ZNF444, ZNF446, ZNF580, ZNF581, ZNF644, ZNF655, ZNF675, ZRANB2, ZSCAN22

Column: ijbsv14p0833s1.xlsx-invasive-invmodule3
Caption: Table S1  Click here for additional data file
Genes (507): ABCA4, ABCC8, ABO, ACER1, ACOT6, ACOX1, ACSF3, ACSM5, ACTL7B, ADAM7, ADAMTSL3, ADCYAP1R1, ADIPOQ, ADRB1, AFAP1L1, AGPAT3, AKAP5, ALDH3B2, ANKFY1, ANKLE1, ANKRD23, ANKRD30B, ANKRD31, ANKRD39, ANKRD42, AP5S1, ARC, ARID5B, ARL10, ARL16, ARTN, ASB3, ATG9B, ATP1B4, ATP8A1, ATP9B, ATXN7L2, AXIN2, B4GALNT4, BCL2L14, BFSP2, BHLHE40, BMAL2, BPIFB2, BSND, C10orf53, C14orf180, C20orf202, C22orf15, C22orf31, C6orf52, C7orf33, CABCOCO1, CABP7, CACNA1F, CACNG5, CACNG7, CAGE1, CALB2, CALCA, CALML4, CAMP, CAPS2, CAPSL, CARD19, CARS1, CASP14, CATSPERG, CAV3, CBLB, CCDC127, CCDC171, CCDC185, CCDC28B, CCDC38, CCDC63, CCDC85B, CCL27, CCNA1, CCNY, CD99L2, CDH7, CDKL2, CECR2, CEMP1, CER1, CFAP210, CFAP53, CFAP61, CFAP97D1, CHRM4, CHRM5, CHRNA4, CIB3, CIDEA, CLDN10, CLDN16, CLDN17, CLEC2L, CLEC4C, CLSTN2, CNBD2, CNOT6L, COA8, COPS3, CPA5, CRACDL, CRCT1, CRHBP, CSMD1, CT47A1, CT47A10, CT47A11, CT47A2, CT47A3, CT47A4, CT47A5, CT47A6, CT47A7, CT47A8, CT47A9, CYP26A1, CYP4F8, DAOA, DCST1, DDX10, DDX4, DDX53, DEFB104A, DEFB104B, DEFB119, DGKE, DHX35, DIP2C, DMBX1, DMRTA1, DNAAF6, DNAH1, DNAI1, DNAJB7, DNAJC5G, DND1, DOCK2, DRC12, DRC2, DRC9, DSC1, DSCC1, DSE, DUSP15, DYDC1, EBF2, EDDM3A, EFCAB11, EIF4G2, EMILIN2, ERCC4, ERN1, EVC2, EYA3, FABP4, FAM187B, FAM47B, FAM53B, FARP2, FAT2, FCER1A, FCN2, FOXN3, FOXR2, FREY1, FSHR, FTHL17, GALNT16, GARIN1B, GARIN4, GBX2, GFRA4, GGN, GIT2, GLRA2, GLS2, GNG3, GOLGA3, GPR101, GPR150, GPR25, GPR26, GPR37L1, GRIN2B, GRIN3B, GRM8, GSC, GUCY2F, H2AP, H2BC15, H4C7, HACE1, HAS1, HBE1, HCN4, HEPACAM, HERC3, HESX1, HGFAC, HLA-DOB, HMGA2, HMGB4, HMGCLL1, HMOX1, HMX2, HOPX, HOXD12, HS6ST3, HSD17B6, HTR5A, HUS1B, IDI2, IFNK, IL4, IL40, IL9R, INTS1, IRGM, IRX2, ITSN1, IVD, JPH3, JRKL, KASH5, KCNH5, KCNJ1, KCNJ14, KCNJ9, KCNQ4, KCNT1, KDM4B, KDM5B, KIAA0753, KIF1B, KIF9, KIRREL2, KLF7, KLHL10, KLHL34, KRT12, KRT36, KRT73, KRT79, KY, LALBA, LATS1, LENG9, LEP, LHX2, LIG3, LIMK1, LMOD2, LPAR3, LRRC52, LSAMP, LY6G6F, LYG2, LYLDT1, MAMSTR, MAP2K7, MAP3K15, MARCHF11, MBD5, MCTP1, MELTF, MLX, MMD2, MPDU1, MRGPRX3, MROH2A, MRPL52, MRTFA, MRTFB, MVB12B, MYCBPAP, MYH8, MYO1D, NACA2, NCALD, NEURL2, NFIX, NGFR, NLRP14, NLRP9, NMUR1, NPR3, NPSA, NPY1R, NPY5R, NTSR2, OBP2B, ODAD1, ODF4, OLIG2, OR10D3, OR1A1, OR1C1, OR1Q1, OR4D1, OR5H1, OR5L2, OR8D2, OSBPL1A, OSM, OTP, P2RY4, PACC1, PACS1, PAGE4, PAQR9, PARD3B, PAX1, PCOLCE2, PCYT1B, PDHA2, PGLYRP3, PHIP, PHYHIP, PIAS2, PIF1, PLCE1, PLIN1, PLXNA1, PNPLA5, POLR3B, POMK, POU6F2, PPIAL4A, PPP1R17, PPP1R3B, PPP2R2B, PPP4R1, PPP4R4, PRB3, PRB4, PRDM15, PRDM9, PRKCZ, PROSER3, PRR23E, PRSS35, PRSS55, PRTG, PTGS1, PTRH1, PUM3, RAB6A, RAG2, RALGPS1, RASSF8, RBBP9, RFTN1, RGS8, RIMS1, RNF130, RNF168, RNF212, RSPH10B, RSPH9, RTP5, RXFP3, SAXO1, SCLY, SDK2, SEC14L3, SEMG2, SERPINB11, SERPIND1, SF1, SH3PXD2B, SHANK1, SHISAL2A, SIAE, SIX3, SLC11A1, SLC1A2, SLC22A11, SLC22A8, SLC25A2, SLC25A47, SLC25A53, SLC26A1, SLC34A1, SLC47A2, SLC5A3, SLC6A2, SLC6A7, SLC9C2, SMCO3, SOX1, SOX5, SOX6, SPANXA1, SPANXA2, SPANXC, SPATA19, SPATA25, SPATA3, SPATA31A1, SPATA31A3, SPATA31A5, SPATA31A6, SPATA31A7, SPATA31C2, SPATA31E1, SPATA46, SPEM1, SPMAP1, SPMIP3, SPTBN2, SRRM5, SSTR5, SSX4, SSX4B, ST3GAL3, ST8SIA2, STH, STK35, STON2, SUPT3H, SYNPO2L, SYT7, TACR3, TAF13, TBX1, TCEANC2, TCERG1L, TCP11, TEX14, TFAP2B, TFDP3, TGM6, THEM5, TIAM1, TJAP1, TLL2, TLX2, TMEM52B, TMEM86A, TMEM88, TNK2, TNNI3K, TNRC18, TOR1A, TP53TG5, TPCN2, TRAPPC2, TRARG1, TRIM66, TRNAU1AP, TRO, TSPY1, TSPY3, TSPY4, TSPY8, TTBK2, TTLL13, TTLL5, TTN, TUB, TWIST2, UBR4, ULBP3, USF3, USP25, USP26, USP27X, VIPAS39, VN1R3, VN1R4, VPS18, VPS52, VWA3B, VWA7, WDFY2, WDR38, WFDC10A, WFDC11, WFDC8, WNT16, WT1, XAGE3, XYLT2, ZCCHC13, ZFP14, ZGLP1, ZNF107, ZNF235, ZNF425, ZNF496, ZNF544, ZNF705G, ZNF837, ZNF846, ZNF852, ZNF90, ZP2, ZP4, ZPBP2, ZSCAN2, ZSCAN30

Column: ijbsv14p0833s1.xlsx-invasive-invmodule4
Caption: Table S1  Click here for additional data file
Genes (380): A1CF, ABCA5, ADCY2, ADGRB2, ADGRG4, ADSS1, AGBL4, ALKBH6, AMIGO2, ANKRD27, ANKRD45, ANKZF1, ANXA13, ARHGAP33, ARHGEF39, ARHGEF4, ARID3A, ARRDC2, ATP5PD, BEST2, BHMT, BSN, C12orf60, C14orf93, C19orf18, C21orf58, C4BPA, C6orf141, C8orf76, CADPS, CALCR, CAMK1D, CAMK2B, CARD18, CBFA2T2, CCDC180, CCDC183, CCDC190, CD59, CDK5R2, CDK5RAP2, CDKAL1, CDKN2A, CEACAM19, CELSR3, CERS4, CES1, CFC1B, CGA, CHAD, CHGA, CHST6, CHST9, CIT, CNTRL, COL16A1, CPLX1, CPNE4, CRYBA2, CSMD2, CSN1S1, CST6, DACH1, DCDC2, DIDO1, DISP2, DNAJC6, DOCK5, DPH7, DRC10, DRC8, DSC3, DSCAML1, DTWD2, DYNLRB2, E2F7, ELMO1, ELOVL2, ENPP2, EVPL, FAF1, FAM167A, FAM3C, FBF1, FBXO15, FEV, FFAR2, FGF14, FGL1, FOLH1, FOXO1, FOXO6, FOXP1, FREM2, FRMD1, FRY, FSD1L, FST, GAD1, GADL1, GAPVD1, GARRE1, GAS2L3, GCNA, GDAP1, GFRA3, GGT7, GHRH, GMPR, GNG4, GNPTG, GNRH1, GOLGA7B, GPM6A, GPR137C, GPR157, GPR158, GPRIN1, GRAMD4, GREB1L, GRIA3, GSG1, GYG2, H2AC11, H2AC8, H3C10, H3C2, H4C11, H4C12, H4C14, H4C15, H4C2, HAPLN1, HAUS5, HCN3, HMGN2, HOXC11, HOXC4, HOXC5, HOXC9, HOXD3, HOXD4, HSD17B3, IGFBP1, IL13RA1, INSM1, INTS8, IPO9, IRS2, KCNB2, KCNG3, KCNH8, KCNJ6, KIAA0319, KIF12, KIF13A, KIF1A, KLHL32, KLHL41, KLK1, KRT40, KRTAP4-1, LCN15, LIN7B, LMX1A, LRRC37B, LRRN2, LUC7L3, LYG1, MAB21L1, MAB21L4, MANEAL, MAP3K4, MAPKAPK2, MAPKAPK3, MARCHF4, MARCHF8, MARCHF9, MAST2, MBOAT2, MCM8, MCOLN3, MCTP2, MICU2, MLXIPL, MME, MMP13, MNX1, MPHOSPH9, MPPED1, MRPL57, MS4A8, MSL3, MTIF3, MTSS1, MYH3, MYO19, MYT1, NAALADL1, NALF2, NDST3, NDUFA3, NEU4, NEUROD1, NKX2-2, NMNAT2, NOL4, NPHP4, NPTXR, NPW, NRDC, NRM, NTS, NUAK2, NUP214, NUP62, NXPE1, NXPH1, NYAP2, ODF2, OR51E1, OR51E2, ORMDL3, OTULINL, P2RX1, PAK4, PAOX, PAX4, PCDH19, PCDH8, PCED1B, PCLO, PCNT, PCSK1, PCSK2, PCTP, PEMT, PGBD5, PHLDB3, PKHD1L1, PLA2G4C, PLAAT1, PLEKHG3, PNPLA4, POGZ, POU2F1, PPFIA3, PPP1R14C, PRAC2, PRUNE1, PSIP1, PSMC3IP, PSPC1, PTAR1, PTH2R, PTPN13, PVR, PYCR2, RAB37, RAB3B, RAB3C, RAE1, RALYL, RASD1, RBM3, RDH12, RDM1, RFX6, RFXAP, RGS17, RGS7, RGS9, RIBC2, RIIAD1, RIMBP2, RIMS2, RIPPLY2, RIPPLY3, RPRML, RSKR, RTN2, RUNDC3A, SALL4, SAXO2, SCG3, SCGB1D2, SCGN, SCML1, SCN3A, SDHAF1, SELE, SEPTIN3, SERGEF, SERPINA10, SEZ6, SHOX2, SLC18A1, SLC18A2, SLC22A4, SLC25A29, SLC35G2, SLC38A11, SLC44A1, SLC6A16, SLCO6A1, SMAD9, SMC3, SNAP25, SNRNP70, SNX3, SOX13, SP8, SPATA13, SPIN4, SRRM4, SRSF5, SS18L1, SSTR2, ST6GALNAC2, STAB2, STX1A, STXBP1, SULT2B1, SVOP, SYCP2L, SYMPK, SYT13, SYT4, TBC1D2, TBX19, TCF24, TCHH, TIMMDC1, TM4SF4, TMEFF2, TMEM132B, TMEM178A, TMEM255B, TMEM270, TMEM63C, TNFRSF11B, TNNC2, TPH1, TRANK1, TRIM22, TRMT5, TSC1, TTC32, TTF1, UACA, UBALD2, UGT2B17, UNC5A, USH2A, VGF, VPS13A, WASF3, WDCP, WHR1, WNK4, ZBTB7A, ZDHHC2, ZFAND4, ZNF236, ZNF256, ZNF311, ZNF324, ZNF395, ZNF45, ZNF473, ZNF493, ZNF586, ZNF587, ZNF614, ZNF672, ZNF692, ZNF792, ZNF813, ZNF836, ZSCAN9
